Paper: PMC7563003
Gene lists read by software from the paper's tables and supplementary files (Rummagene). Names were converted to human gene symbols, whatever the organism studied; row order is not kept.

Column: main.nxml--Skin_cleavage_level
Genes (7): KRT2, KRT6C, AR, KRT10, KRT16, KRT6B, KRT17

Column: main.nxml--Altered_gene_protein
Genes (15): SERPINB8, DSG1, PKP1, CTSB, PLOD3, FLG2, DSC3, DSG3, CSTA, SPINK5, DSP, JUP, CAST, CDSN, TGM5
